Source: Rummagene, which extracts columns of genes from supplementary tables. Genes are given as human symbols even where the study used another organism, and not in the table's order.

Genes (7): C3, C5, C6, C7, C9, C4A, C2
Column: rsos191330supp3.xlsx-Figure_2a_Outfow_of_ants-Unnamed_2; rsos191330supp3.xlsx-Figure_2b_Total_outflow_of_ants-Unnamed_1; rsos191330supp3.xlsx-Figure_4_Trail_and_Asymmetry-Unnamed_1; rsos191330supp3.xlsx-Figure_5_Individual_follow-up-Unnamed_2; rsos191330supp3.xlsx-Figure_6_Sucrose_consumption-Unnamed_1; and 1 more
Caption: Dataset

Paper: PMC7062076
